Source: Rummagene, which extracts columns of genes from supplementary tables. Genes are given as human symbols even where the study used another organism, and not in the table's order.

Genes (8): CX3CR1 CXCR1 CXCR4 CCR3 CXCR6 CXCR2 CCRL2 CCR6
Column: 41598_2022_Article_14734.nxml--Unnamed_0
Caption: ethnicity could not be associated with a race group and Native American only had **1**  Significant (p value < 0.05) DEG for Chemokine Receptors for two analysis, either all samples in TCGA Breast cohort or for the tumor samples onlyFor all (normal and tumor) samples in TCGA breast cohortBlack versus WhiteACKR1/DARCCCR3CCRL1CCRL2CXCR2Asian versus WhiteCCR6CXCR1CXCR4CXCR6For tumor samples in TCGA breast cohortCX3CR1

Paper: PMC9234040
